Gene lists read by software from the paper's tables and supplementary files (Rummagene). Names were converted to human gene symbols, whatever the organism studied; row order is not kept.

Genes (18): LAMB1 FLNA OLFML3 HSP90B1 MAN2B2 MMP9 LOX CPQ DKK3 SPON1 EFEMP2 BMP1 TPP1 LIPA QSOX1 CTSB OGN PCOLCE
Column: NIHMS337187-supplement-13.xlsx-Sheet1-Unnamed_0

Genes (106): LRP1 GPI GSN CST3 SPARC FBLN2 BGN CCL2 GSTM1 LAMB1 CPQ LGALS3BP MTOR FLNA SOD1 ECM1 SOD3 QSOX1 C2 PCOLCE FN1 TNC CP CTSL MMP19 CTSB S100A6 PDIA3 CTSD COL12A1 ANXA2 GSTA4 COL3A1 COL5A1 SFRP2 CTSZ COL6A1 SERPINH1 LTBP2 LETMD1 CCL8 THBS1 COL5A2 SVEP1 MMP9 CXCL5 EMILIN2 CPE P4HB CCL7 PEBP1 IGFBP6 GRN TPM4 NUCB1 COL27A1 MMP2 THBS2 COL1A1 RARRES2 TPM1 LBP DKK3 COL1A2 SPON1 TIMP2 FBN1 B2M S100A11 MMP3 C3 LAMC1 MAN2B2 EMILIN1 LAMA4 LOXL2 SERPINF1 COL4A2 VCAN APP POSTN HTRA1 TIMP1 LIPA FSTL1 ALB LOX HSP90B1 EFEMP2 TCN2 IGFBP7 DPT NPC2 OGN TPP1 COL6A2 NID1 HSPG2 SERPING1 BMP1 DCN OLFML3 SFRP1 CSF1 HSPA5 MATN2
Column: NIHMS337187-supplement-12.xlsx-Sheet1-GENE

Genes (39): SFRP1 ECM1 MATN2 MMP19 EMILIN1 SPON1 CTSD SFRP2 C2 OGN RARRES2 COL27A1 LIPA MMP9 LOX EFEMP2 CTSB LTBP2 HSPA5 SOD1 GPI CPQ LGALS3BP MMP2 TPM1 APP LRP1 LBP FLNA NUCB1 LOXL2 MAN2B2 NPC2 CPE CTSZ BMP1 PCOLCE THBS1 EMILIN2
Column: NIHMS337187-supplement-14.xlsx-Sheet1-GENE_ID_from_Figure_6A

Genes (13): MAN2B2 OGN FLNA LAMB1 CTSB MMP9 PCOLCE LOX EFEMP2 CPQ BMP1 LIPA SPON1
Column: NIHMS337187-supplement-14.xlsx-Sheet1-GENE_ID_from_Figure_6C

Paper: PMC3271169
